Source: Rummagene, which extracts columns of genes from supplementary tables. Genes are given as human symbols even where the study used another organism, and not in the table's order.

Genes (666): AACS, AASS, ABCA5, ABCC10, ABCC8, ABHD16A, ABHD18, ACE2, ACOT6, ACSL5, ADAD2, ADAM8, ADAMTS20, ADAMTSL1, ADAR, ADCY9, ADGRF5, AFAP1L2, AFF1, AGPAT4, AGT, AKAP1, AKAP13, AKAP3, AKAP6, AKAP9, AKNA, ALKBH4, ALPK3, AMPD3, ANAPC1, ANKIB1, ANKRD24, ANKRD33B, ANKS3, AOPEP, APOA1, APOA2, APOB, AQP3, ARAP1, ARAP3, ARHGAP17, ARHGAP30, ARHGEF10, ARHGEF10L, ARHGEF12, ARHGEF28, ARHGEF40, ARID4B, ARMC2, ASB16, ASB4, ASXL1, ASXL2, ASXL3, ATAD5, ATPAF1, AWAT2, BACH1, BCO1, BDP1, BIRC3, BLM, BOD1L1, BRD4, BRDT, BRINP1, BST1, BUB1, C10orf71, C16orf46, C1RL, C2orf69, C4BPA, C7, C8B, C8orf33, CA12, CABYR, CACNA1I, CACUL1, CALR, CARMIL2, CARS1, CASS4, CATSPER4, CCDC116, CCDC22, CCDC42, CCN5, CCNG1, CD101, CD47, CD93, CD99L2, CDC45, CDH6, CDK5RAP1, CDK5RAP2, CDK7, CENPQ, CEP104, CEP126, CEP162, CEP63, CFAP157, CFAP221, CFAP69, CFAP95, CFP, CGN, CIMIP6, CINP, CKAP2L, CLCA1, CLDN1, CLIP1, CLK2, CLRN2, CLU, CNOT12, CNST, CNTN2, COBL, COIL, COL15A1, COL16A1, COL22A1, COL24A1, COL3A1, COL4A1, COL4A4, COL4A5, COL6A6, COPG1, CORO2A, CPM, CPN1, CPNE5, CPSF2, CPT1B, CRACDL, CREG1, CROCC, CRYBG1, CRYL1, CSF3, CSF3R, CTBP2, CTLA4, CTNS, CTSH, CXCR3, CYP39A1, CYTIP, DARS2, DCAF6, DCHS2, DCTN6, DDX20, DDX42, DDX60, DEMA1, DENND10, DENND5B, DGKQ, DGKZ, DHX37, DHX9, DICER1, DIS3L2, DLGAP3, DLGAP5, DMGDH, DMXL1, DOCK5, DPYS, DSC3, DSP, DXO, DYDC2, DYNC1I1, DYRK3, DYSF, ECRG4, EEF1D, EFEMP1, EFR3B, EGFLAM, EHBP1, EIF2AK2, EIF4E1B, EIF4G1, ELL2, ENTR1, EPG5, EPHB6, ERAP1, ERICH3, ERN2, ESCO1, ESF1, ETV2, F8, FAM120B, FAM135A, FAM135B, FAM167A, FAM3D, FAM89B, FARP1, FASN, FAT4, FBF1, FBXO28, FCHSD1, FDFT1, FETUB, FMO3, FNDC8, FNDC9, FRAS1, FREM2, FRMD3, FRMD4A, FSTL4, FUBP3, FYB1, FYCO1, FZD6, G6PC3, GABRE, GADD45GIP1, GAPDHS, GARNL3, GCC2, GCM1, GIPR, GK5, GLE1, GLI3, GNS, GOLGA3, GOLGB1, GOLIM4, GP2, GPATCH1, GPATCH2L, GPLD1, GPR107, GPR153, GPR84, GPRC5A, GPT, GRID2IP, GTF3C4, GUCY2D, GXYLT2, HASPIN, HAUS1, HAUS8, HDAC6, HECW1, HJURP, HMGCLL1, HSD17B13, HSPA4, HSPBP1, HSPG2, HTR6, HTR7, IFIH1, IFNK, IGF2R, IGFALS, IGSF9B, IL12B, IL15RA, IL17C, IL4I1, ILF3, IMMP1L, IMPG1, IMPG2, INCENP, INHBC, INPP5J, INTS1, INTU, IPO4, IRX4, ITGA3, ITGA5, JADE3, JHY, KANK4, KANSL1L, KATNIP, KCNK10, KCNV2, KCTD19, KDM2B, KDM8, KIAA1210, KIAA1328, KIAA1671, KIAA1755, KIF17, KIF26B, KIF9, KLHL8, KMT2C, KNDC1, KRI1, KRT13, KRT80, L1CAM, LACTB, LAG3, LAMA1, LAMC2, LAMC3, LHFPL7, LIG3, LIPA, LIPK, LMO7, LOXL1, LOXL2, LRRC15, LRRC4B, LRRC63, LRRC66, LTB, LYVE1, LYZL4, MADD, MAMDC4, MAML3, MAN1A2, MANBA, MAOA, MAP3K20, MAPK8IP3, MCMDC2, MED12L, MED13, MEGF6, MESP2, MFSD6, MGST1, MINAR1, MISO1, MKI67, MLLT1, MMAA, MMP8, MPDZ, MPP3, MPZL2, MRM2, MRNIP, MRPS2, MS4A1, MS4A2, MTCL2, MTTP, MUC15, MUC22, MYBBP1A, MYBL2, MYBPC1, MYBPC2, MYO15B, MYO18B, MYO1E, MYOM2, MYOM3, N4BP3, NBEAL2, NCAPD2, NCCRP1, NCKAP5L, NCR1, NEFM, NES, NHSL1, NID1, NIN, NLRP5, NOL11, NOS2, NPAT, NPFFR2, NPHP1, NPLOC4, NR1D2, NTN5, NUBP1, NUDT14, NUP210, NUP210L, NUS1, NUSAP1, OPTN, OTOL1, OXTR, PACC1, PACRGL, PAFAH1B3, PAPOLG, PASK, PDCD6IP, PDZD2, PEX1, PEX2, PHETA2, PHRF1, PIF1, PIK3C2G, PIMREG, PIWIL2, PIWIL4, PKHD1, PKLR, PKP3, PLA2G4E, PLAC8, PLB1, PLEKHG1, PLEKHG2, PLEKHG6, PLIN2, PLTP, PML, POLD1, POMGNT2, PPIP5K1, PPP1R26, PRADC1, PRAM1, PRKN, PROM2, PROSER1, PRSS55, PRUNE2, PSAT1, PSRC1, PTK2B, PTPDC1, PTPN14, PTPRF, PUS7L, PWWP3B, RABL6, RASIP1, RBBP7, RBBP8NL, RCHY1, RECQL5, RELCH, REXO1, REXO4, RFTN1, RGS12, RGS22, RHBDD3, RHOBTB1, RIC8A, RIF1, RILP, RIMBP2, RNASE10, RNASEL, RNF145, RNH1, RREB1, RTF2, RTL9, RUBCN, RUSC1, RWDD2B, RXYLT1, S100A8, S100PBP, S1PR4, SAMD14, SAMHD1, SAXO5, SBF1, SCCPDH, SCN10A, SCNN1A, SCNN1G, SCP2, SCYL3, SDC4, SDK1, SEC16A, SELPLG, SEMA7A, SERAC1, SERPINI2, SETD2, SETX, SHANK2, SHBG, SHOC1, SIAH3, SIGLEC1, SIGLEC15, SLAMF8, SLC11A1, SLC11A2, SLC15A1, SLC22A16, SLC2A12, SLC30A9, SLC34A2, SLC35D3, SLC36A1, SLC37A2, SLC39A4, SLC41A1, SLC46A1, SLC46A3, SLC4A4, SLC5A7, SLC5A8, SLC7A10, SLF1, SMARCAL1, SMC6, SMPD1, SORBS3, SPAG16, SPAG4, SPATA16, SPATS1, SPDL1, SPEG, SPINK6, SPINT1, SPRTN, SPTA1, SPTBN2, SRBD1, SRPRA, STAG3, STARD8, STK36, STOX1, SULF2, SUSD1, SUSD3, SUSD4, SUSD6, SVOPL, SYCP1, SYCP2L, SYNGR2, SYNPO2, SYNRG, TACR3, TAF1C, TAF4B, TANC1, TBC1D25, TECPR2, TEKTL1, TEP1, TERF1, TET1, TFAP2C, TFF2, TGFBR2, TGM3, THSD1, TIAM1, TIAM2, TIGIT, TINAGL1, TINF2, TIPE1, TMEM101, TMEM154, TMEM255B, TMEM67, TMEM71, TMEM72, TMPRSS9, TNC, TNK1, TNP1, TNRC18, TONSL, TOP3A, TOR3A, TREM2, TRIM25, TRIM66, TRIML1, TRPV5, TRPV6, TSC2, TSEN2, TSHZ3, TSPOAP1, TTC17, TTC27, TTC32, TTF1, TUBGCP5, TUT7, TXLNB, TYK2, TYW3, UBAC1, UBAP2, UBR1, UBXN10, UCP2, UGGT1, UNC45A, USP28, USP42, USP5, USP54, USP6NL, VCAN, VIL1, VIT, VPS37A, VXN, WDFY1, WDR44, WDR55, WDR72, WDR91, WDR93, WNK1, WNK2, WNK4, XRCC3, XYLT2, ZBED4, ZC3H13, ZDHHC13, ZMAT1, ZMAT3, ZMYM5, ZNF106, ZNF142, ZNF18, ZNF335, ZNF385B, ZNF394, ZNF438, ZNF445, ZNF483, ZNF541, ZNF638, ZNF791, ZNHIT6, ZWILCH
Column: mmc6.xlsx-Table_S5-Unnamed_31

Genes (180): A4GNT, AAGAB, ADHFE1, AGBL5, AGK, AKAP11, AKAP7, AMBN, ANAPC1, ANGPTL7, ANLN, ANXA1, ARHGAP22, ARHGEF12, ARMC5, ASPDH, ASXL1, ATG4B, ATP2B4, BAG3, BBS10, BLK, C19orf44, C1orf116, CABLES2, CALCOCO1, CAMSAP3, CAP2, CARS1, CBX2, CCDC127, CCDC51, CD81, CDC42BPB, CDK15, CDR2L, CENPE, CFAP410, CHRND, COL3A1, COMMD10, CPTP, CRIM1, CRYBG1, CSPG5, CSRP3, CYP26B1, CYTIP, DCHS2, DDI1, DDX4, DEAF1, DHX30, DNAI1, DNASE2B, DSCC1, DSEL, EPS8L1, ERMN, FAM222A, FANCD2, FAXDC2, FBLN7, FGD5, FGR, FNBP4, FOXF1, FSTL3, GALE, GNRHR, GPBP1L1, GPR119, GSTO1, HDAC6, HIVEP2, HIVEP3, HR, IL17F, IL1RN, INCENP, IRAK1BP1, ITM2C, KIF13B, KIF16B, KIF26B, LAMA1, LMTK2, LPIN1, LRFN2, LRRC18, LRTM2, LYPLAL1, LYRM2, M1AP, MAMLD1, MAN2A1, MAP3K9, MBNL3, MINDY1, MMP2, MOK, MORN1, MRPS26, MTO1, MYL1, MYO15B, MYOCD, MYOM2, MYT1, NBAS, NCOA2, NSRP1, NUP88, OCIAD1, OPLAH, PATJ, PDE4A, PGC, PHLDB3, PHLPP1, PIF1, PJA1, PLA2G3, PLA2G4F, PLA2G7, POC1A, POLL, PPARGC1B, PPP1R9A, PRKAR2A, PRMT3, PROC, PSMB11, PTPN12, PTPRJ, RBM33, RCAN2, RELL2, RLF, RMI1, RPP38, S100A9, SACK1C, SAXO5, SCN10A, SCN3A, SERPINB5, SH3BP5L, SLC13A3, SLC14A2, SLC16A11, SLC25A44, SLC34A2, SLC5A5, SLIT2, SNCAIP, SPICE1, SULF2, TDRD6, TDRD7, TDRD9, TEC, TGM3, TMEM82, TRAF2, TRAPPC9, TRIM42, TRPC7, TSHZ3, TTC22, TWNK, TXK, UBR7, USP54, VWA7, WASL, WDR25, ZC2HC1A, ZNF786, ZWINT
Column: mmc6.xlsx-Table_S5-Unnamed_35; mmc6.xlsx-Table_S5-Unnamed_36

Genes (1174): ABCA5, ABCB8, ABCC2, ABCC4, ABCF1, ABCG1, ABCG5, ABCG8, ABI3BP, ACAD9, ACE2, ACER2, ACO1, ACR, ACSBG1, ADA, ADAD1, ADAM15, ADAM28, ADAM8, ADAMTS12, ADAMTS2, ADAMTS20, ADAMTS9, ADAMTSL1, ADCY3, ADGRA3, ADGRF5, ADGRG2, ADH4, ADHFE1, AEBP1, AFAP1, AFAP1L2, AFF2, AGTPBP1, AGXT2, AKAP1, AKAP12, AKAP13, AKAP8, AKAP8L, AKR1A1, ALDH18A1, ALG6, ALPK3, AMPH, AMTN, ANAPC4, ANGPTL6, ANKLE1, ANKLE2, ANKRD11, ANKRD22, ANKRD35, ANLN, ANO2, ANPEP, AOPEP, AP5Z1, APAF1, APBA2, APOB, APOBEC1, APOH, APRT, AQP6, ARHGAP17, ARHGAP22, ARHGAP24, ARHGEF10L, ARHGEF11, ARHGEF26, ARHGEF28, ARID3B, ARID3C, ARID5A, ARSG, ART4, ARV1, ASB1, ASB11, ASB16, ASCL4, ATE1, ATF7IP2, ATG2A, ATG2B, ATL1, ATM, ATP7B, ATR, ATXN7, AXL, AZIN2, BACH1, BAD, BAG3, BAIAP3, BBOF1, BBS10, BCAN, BCLAF3, BCO2, BCOR, BDKRB2, BICD2, BIRC3, BLM, BLTP3A, BMS1, BMX, BNIP5, BOD1L1, BPI, BPIFB1, BRICD5, BRWD3, BSDC1, BSN, BTBD16, BTBD9, BTNL2, BUB1, C10orf71, C10orf90, C16orf46, C16orf54, C2CD3, C2orf72, C3orf18, C5, C5orf34, C6, C6orf132, C7, C8B, CA12, CACNA1F, CALHM6, CAPG, CAPZA3, CASP7, CASP8, CASP8AP2, CAST, CAV1, CAVIN2, CBL, CBLC, CCBE1, CCDC112, CCDC14, CCDC152, CCDC157, CCDC160, CCDC30, CCDC51, CCDC66, CCDC71, CCDC73, CCDC80, CCDC88B, CCDC88C, CCDC92, CCL25, CCNK, CCR10, CCR9, CD101, CD163, CD180, CD27, CD2AP, CD40, CD44, CD48, CD80, CD81, CD83, CD86, CDC42BPB, CDH13, CDH15, CDH19, CDH3, CDHR2, CDK5RAP2, CDON, CEBPZ, CENPE, CEP104, CEP120, CEP164, CEP43, CEP55, CEP78, CEP83, CFAP251, CFAP45, CFAP58, CFTR, CHD6, CHFR, CHKA, CHMP7, CHPF2, CHRNA4, CHST3, CIMIP6, CIP2A, CKMT2, CLDN11, CLDN14, CLEC1B, CLEC4E, CLGN, CLHC1, CLIP1, CLMN, CMA1, CMKLR1, CMKLR2, CNGA4, CNOT12, CNTLN, COBL, COL12A1, COL15A1, COL18A1, COL1A2, COL24A1, COL4A2, COL4A4, COL9A1, CPAP, CPB2, CPM, CPN2, CPS1, CRACDL, CRAMP1, CRPPA, CRYBG1, CRYGC, CSN2, CSPG5, CTBP2, CTCFL, CTDP1, CTRC, CTSS, CTTN, CUL9, CUTA, CX3CL1, CYB561D1, CYP17A1, CYP4F22, CYSTM1, DAGLB, DBF4, DCBLD1, DCHS1, DCLRE1A, DCSTAMP, DDIAS, DDX20, DDX4, DDX42, DDX60, DENND2A, DENND2B, DGKI, DGKQ, DGKZ, DHX33, DHX37, DHX57, DIDO1, DIPK1C, DIS3L, DISP1, DLEC1, DLGAP5, DMRTA1, DMRTB1, DNAI2, DNASE1, DNTT, DNTTIP2, DOCK8, DPH7, DQX1, DSC2, DSC3, DSE, DSEL, DSG3, DUOX2, DVL2, DYDC2, DYSF, ECHDC1, ECT2, EDN1, EEF1D, EEF2K, EFCAB6, EFCAB7, EFNA1, EHBP1L1, EHD4, EHMT1, EIF3B, ELAC2, ELF4, ELL3, ELMOD3, ENGASE, ENPP4, ENTPD5, ENTR1, ENTREP1, EPAS1, EPB41L4A, EPB41L5, EPG5, EPGN, EPHA1, EPHB6, EPHX1, EPSTI1, ERAP1, ERBIN, ERCC4, ERCC6, EREG, ERMN, ERN2, ESYT3, EVC, EVPL, EXOC7, EXT2, EXTL3, F8, FABP2, FAM114A1, FAM135B, FAM13A, FAM170A, FAM171A1, FAM193A, FAM194C, FAM217B, FAM229B, FANCC, FANCD2, FANCM, FASTKD1, FAT2, FBN2, FBXO47, FER1L6, FGF19, FHIP1A, FICD, FILIP1, FIRRM, FKBP6, FLT1, FMN2, FNDC3A, FOXJ1, FRAS1, FRMPD1, FSCN3, FTO, FTSJ3, FYB1, GAD1, GADD45GIP1, GADL1, GAL3ST4, GALNT15, GALNT5, GANAB, GARIN5A, GAS2L2, GAS2L3, GBA2, GCA, GCC2, GDF9, GET1, GGA3, GHRH, GIPC3, GKN2, GLB1, GLRX, GLT8D1, GMEB1, GOLGA3, GOLGA4, GOLGB1, GOLIM4, GORASP2, GPD1, GPNMB, GPR142, GPRASP3, GPRC5C, GPRIN1, GRAMD2B, GRM4, GRSF1, GSG1L, GSTCD, GSTT4, GUCY2C, GZMK, H6PD, HABP4, HASPIN, HAUS8, HAVCR2, HCN3, HCRTR2, HCST, HEATR3, HECW1, HECW2, HEG1, HELZ, HEPHL1, HFM1, HGD, HHAT, HIPK4, HIVEP2, HIVEP3, HLA-DMA, HNMT, HNRNPDL, HOATZ, HORMAD2, HSD17B7, HSF5, HSPA12A, HSPG2, HTR3A, HTR6, HTR7, HTT, ICOS, IFIH1, IFNGR1, IFNK, IFNLR1, IFT81, IGF2R, IGFALS, IGFBP6, IGSF8, IL18R1, IL1A, IL1R1, IL22RA1, ILDR1, IMP4, IMPG2, INPP5D, INSYN2A, INTS1, INTU, IP6K3, IQCB1, IQCF1, IQCN, IRAK3, IRF1, IRX1, IST1, ITGA2, ITIH1, ITPKC, JADE1, JHY, JPH1, KANK1, KATNBL1, KATNIP, KCNA6, KCNE2, KCNH7, KCNH8, KCNQ3, KCNV2, KCTD14, KDM4C, KERA, KIAA0753, KIAA1328, KIAA1671, KIF15, KIF16B, KIF5C, KIFBP, KIRREL2, KLF11, KLHL33, KLK6, KMT2A, KMT2C, KMT2E, KNDC1, KRT14, KRT4, KRT80, KRT84, LAMA2, LAMA3, LAMC2, LAPTM4B, LAS1L, LCP2, LDHD, LDLRAD1, LDLRAP1, LEMD1, LEPR, LETM1, LETM2, LGR5, LIFR, LIG1, LIPH, LLGL1, LMBRD1, LMNTD1, LMO7, LNX1, LOX, LOXL4, LPIN1, LPIN2, LRCH1, LRFN4, LRP2BP, LRRC15, LRRC40, LRRC56, LRRC59, LRRK2, LSG1, LSR, LTN1, LYPD4, LYST, LYZL4, MAD2L1BP, MAJIN, MAK, MAMDC4, MANSC1, MAP3K20, MAP3K4, MAP6, MAP7D3, MAPK8IP3, MARCHF7, MARCO, MASTL, MAT2B, MAVS, MB, MCF2L, MCM9, MDC1, MEFV, MEGF8, MEI1, METTL25, MFN2, MIA3, MICAL1, MISP, MKI67, MKS1, MLH1, MLPH, MMAA, MMP19, MMP2, MMRN1, MOGAT2, MOK, MON2, MPHOSPH9, MRE11, MRGPRF, MRI1, MROH2B, MRPL4, MRPS27, MRPS9, MS4A1, MSTO1, MTBP, MTFR2, MTHFD1, MTHFD1L, MVD, MXD1, MYBL1, MYF5, MYL1, MYO10, MYO15B, MYO1H, MYOM1, MYOM3, MYOZ3, MYT1L, NAALAD2, NAGPA, NAPA, NBAS, NCAM1, NCAPG, NCKAP5, NCOA2, NCOA6, NCR1, NDUFA13, NDUFAF5, NEIL2, NEIL3, NEK1, NEK4, NELL1, NEO1, NES, NEXMIF, NFKBIB, NFRKB, NFX1, NGLY1, NHSL1, NID2, NIF3L1, NINL, NKG7, NKPD1, NLE1, NLRC5, NLRP5, NLRX1, NOC4L, NOCT, NOD1, NOD2, NOL10, NOL8, NPC1, NPFFR2, NPHP4, NRAP, NRDE2, NRIP1, NRROS, NRXN3, NSUN4, NT5E, NTHL1, NTN4, NTPCR, NUBP1, NUDT2, NUMA1, NUP205, NUP37, NUTM1, NVL, NYAP1, OASL, OBSL1, OCIAD1, ODR4, OFD1, OGDHL, OGFOD1, OLFM4, OPLAH, ORC3, OSGIN1, OSMR, OTUD4, OTUD7B, OXCT1, P2RX6, PACRGL, PADI1, PAPLN, PAPOLG, PARP12, PARP9, PASK, PAXBP1, PAXX, PCCA, PCDH8, PCSK6, PCYOX1, PCYT2, PDCD6IP, PDE4A, PDE6A, PDE7A, PDZD2, PEAK1, PEG3, PFAS, PGAM2, PGCKA1, PGD, PHOSPHO1, PHRF1, PHYHD1, PIGA, PIK3AP1, PIK3R5, PIK3R6, PITPNM1, PIWIL4, PKDCC, PKHD1L1, PKLR, PLA2G2C, PLAGL1, PLB1, PLCB2, PLCD4, PLCE1, PLCH1, PLD2, PLEKHA5, PLEKHA6, PLEKHG4, PLK4, PLPP1, PLPPR2, PLXNA4, PLXNB2, PLXND1, PMEL, PMFBP1, PML, PNPLA1, POC1A, POLH, POLR3E, POMT1, POR, POU2AF3, PPARGC1B, PPEF1, PPIP5K1, PPL, PPM1F, PPP1R10, PPP1R13L, PPP1R37, PPP1R9A, PPRC1, PRAG1, PRF1, PRKAG3, PRKCA, PRMT2IP, PROX2, PRPF6, PRR14L, PRSS54, PSD3, PSMA6, PSMA8, PTBP3, PTGIS, PTPDC1, PTPN13, PTPN14, PTPN22, PTPRA, PTPRJ, PTPRZ1, PUS1, PWWP3A, PWWP3B, PXYLP1, PYGM, PYGO2, QSER1, QSOX1, RAB3GAP1, RAB3GAP2, RABL6, RAD18, RADX, RAG1, RAI14, RANBP2, RARS1, RARS2, RB1CC1, RBM34, RBM6, RBMS2, RBSN, RDH12, REC8, RECQL5, REN, RESF1, RET, RFC1, RHBDD1, RIF1, RIN3, RIPK1, RIPOR3, RMI1, RNF144A, RNF146, RNF151, RNF152, RNF212B, RNFT2, ROCK1, RP1L1, RPAIN, RPAP1, RPAP3, RPGRIP1, RPP40, RPUSD1, RPUSD3, RRBP1, RREB1, RSAD2, RTF2, RTKN, RTN1, RUBCNL, RYR1, SACK1G, SACK1H, SALL2, SAMD7, SBF1, SBSN, SCG3, SCGB3A2, SCML2, SCN10A, SCN5A, SCNN1A, SCPEP1, SDE2, SDK1, SDR16C5, SDR42E1, SDSL, SEC14L3, SEC16A, SEC16B, SEC22C, SEC31A, SEC63, SECISBP2, SELE, SELENOO, SEMA4A, SEMA4B, SEMA4D, SEPTIN2, SERINC5, SERPINI2, SETD2, SETX, SFSWAP, SH3TC1, SHANK2, SHARPIN, SHISA6, SHOC1, SHROOM3, SI, SIGLEC15, SIPA1L1, SIX6, SKAP2, SLC13A1, SLC13A2, SLC15A1, SLC15A2, SLC16A11, SLC16A9, SLC1A5, SLC22A14, SLC22A3, SLC22A8, SLC24A5, SLC25A42, SLC27A2, SLC2A12, SLC2A4, SLC34A2, SLC36A2, SLC37A3, SLC38A8, SLC39A12, SLC39A8, SLC41A1, SLC4A11, SLC4A7, SLC51B, SLC5A11, SLC5A2, SLC5A5, SLC5A7, SLC5A8, SLC6A3, SLC7A11, SLC7A14, SLC7A2, SLC9A9, SLIT2, SMC1B, SMC6, SMCR8, SMG7, SMOC2, SMPD1, SMYD1, SMYD2, SOAT2, SORL1, SPACA1, SPAG17, SPATA16, SPATA2L, SPATA6L, SPG11, SPHKAP, SPINK1, SPMIP6, SPNS3, SPOCK1, SPRTN, SPRY1, SPTA1, SPTB, SQSTM1, SRBD1, ST14, ST6GALNAC2, STAG3, STAP2, STARD6, STIL, STK36, STRA8, STRN3, STX18, STXBP2, STYXL2, SUN2, SUSD3, SUSD4, SVEP1, SYCE1, SYCP2, SYMPK, SYNJ2, SYNPO2, TACC3, TAF1C, TAP1, TARBP2, TBC1D31, TBL2, TBX10, TC2N, TCF25, TCF3, TCP1, TCTN1, TDP2, TDRD1, TDRD12, TDRD6, TECPR2, TELO2, TENM3, TENT5C, TERF1, TESMIN, TET2, TEX11, TEX14, TEX30, TEX52, TFAM, TG, TGFBR3, TGFBRAP1, TGM2, TGM3, THAP4, THBS4, THSD1, TIMELESS, TJP2, TLR1, TLR3, TLR4, TMBIM1, TMC4, TMC5, TMEM132E, TMEM236, TMEM41B, TMEM72, TMPRSS13, TMPRSS15, TNFAIP2, TNFRSF1B, TNFSF8, TNRC18, TOGARAM1, TOM1, TOM1L1, TONSL, TOP2A, TRANK1, TRAP1, TRAPPC11, TRDN, TREM2, TRIM25, TRIM35, TRIM42, TRIM58, TRIM65, TRMT9B, TRPM6, TRPM7, TRPM8, TSC22D4, TSLIG2, TSLIG3C, TSPAN1, TSPAN33, TSPAN4, TSPO2, TTBK2, TTC24, TTC3, TTC33, TTF1, TTF2, TUBB1, TUBGCP6, TULP2, TULP4, TXNRD2, TYK2, TYW3, UACA, UBASH3B, UBE3C, UBE3D, UBXN10, UFSP2, UGGT1, ULK2, UMODL1, UNC13C, UNK, URGCP, USF3, USP16, USP19, USP25, USP28, USP49, UTP15, VAV2, VCAN, VPS13A, VPS37C, VRK1, VRK2, VRK3, VSIG8, VSIR, VTI1A, VTN, VWF, WDR18, WDR19, WDR25, WDR35, WDR46, WDR54, WDR70, WDR76, WDR90, WDR93, WEE2, WFIKKN1, WNK2, WNK3, WNK4, WRN, WWP2, XPC, YEATS2, YIF1A, ZBED4, ZBTB18, ZBTB24, ZC2HC1A, ZCCHC2, ZCCHC4, ZDHHC16, ZDHHC23, ZDHHC4, ZEB1, ZFAT, ZFC3H1, ZFP64, ZFPM1, ZFYVE26, ZGLP1, ZMYM3, ZNF236, ZNF397, ZNF407, ZNF408, ZNF438, ZNF445, ZNF451, ZNF454, ZNF462, ZNF473, ZNF483, ZNF541, ZNF598, ZNF622, ZNF629, ZNF638, ZNF667, ZNF697, ZNF750, ZNF786, ZNF791, ZNF830, ZNF831, ZSWIM3, ZWINT
Column: mmc6.xlsx-Table_S5-Unnamed_40

Genes (1171): ABCA5, ABCB8, ABCC2, ABCC4, ABCF1, ABCG1, ABCG5, ABCG8, ABI3BP, ACAD9, ACE2, ACER2, ACO1, ACR, ACSBG1, ADA, ADAD1, ADAM15, ADAM28, ADAM8, ADAMTS12, ADAMTS2, ADAMTS20, ADAMTS9, ADAMTSL1, ADCY3, ADGRA3, ADGRF5, ADGRG2, ADH4, ADHFE1, AEBP1, AFAP1, AFAP1L2, AFF2, AGTPBP1, AGXT2, AKAP1, AKAP12, AKAP13, AKAP8, AKAP8L, AKR1A1, ALDH18A1, ALG6, ALPK3, AMPH, AMTN, ANAPC4, ANGPTL6, ANKLE1, ANKLE2, ANKRD11, ANKRD22, ANKRD35, ANLN, ANO2, ANPEP, AOPEP, AP5Z1, APAF1, APBA2, APOB, APOBEC1, APOH, APRT, AQP6, ARHGAP17, ARHGAP22, ARHGAP24, ARHGEF10L, ARHGEF11, ARHGEF26, ARHGEF28, ARID3B, ARID3C, ARID5A, ARSG, ART4, ARV1, ASB1, ASB11, ASB16, ASCL4, ATE1, ATF7IP2, ATG2A, ATG2B, ATL1, ATM, ATP7B, ATR, ATXN7, AXL, AZIN2, BACH1, BAD, BAG3, BAIAP3, BBOF1, BBS10, BCAN, BCLAF3, BCO2, BCOR, BDKRB2, BICD2, BIRC3, BLM, BLTP3A, BMS1, BMX, BNIP5, BOD1L1, BPI, BPIFB1, BRICD5, BRWD3, BSDC1, BSN, BTBD16, BTBD9, BTNL2, BUB1, C10orf71, C10orf90, C16orf46, C16orf54, C2CD3, C2orf72, C3orf18, C5, C5orf34, C6, C6orf132, C7, C8B, CA12, CACNA1F, CALHM6, CAPG, CAPZA3, CASP7, CASP8, CASP8AP2, CAST, CAV1, CAVIN2, CBL, CBLC, CCBE1, CCDC112, CCDC14, CCDC152, CCDC157, CCDC160, CCDC30, CCDC51, CCDC66, CCDC71, CCDC73, CCDC80, CCDC88B, CCDC88C, CCDC92, CCL25, CCNK, CCR10, CCR9, CD101, CD163, CD180, CD27, CD2AP, CD40, CD44, CD48, CD80, CD81, CD83, CD86, CDC42BPB, CDH13, CDH15, CDH19, CDH3, CDHR2, CDK5RAP2, CDON, CEBPZ, CENPE, CEP104, CEP120, CEP164, CEP43, CEP55, CEP78, CEP83, CFAP251, CFAP45, CFAP58, CFTR, CHD6, CHFR, CHKA, CHMP7, CHPF2, CHRNA4, CHST3, CIMIP6, CIP2A, CKMT2, CLDN11, CLDN14, CLEC1B, CLEC4E, CLGN, CLHC1, CLIP1, CLMN, CMA1, CMKLR1, CMKLR2, CNGA4, CNOT12, CNTLN, COBL, COL12A1, COL15A1, COL18A1, COL1A2, COL24A1, COL4A2, COL4A4, COL9A1, CPAP, CPB2, CPM, CPN2, CPS1, CRACDL, CRAMP1, CRPPA, CRYBG1, CRYGC, CSN2, CSPG5, CTBP2, CTCFL, CTDP1, CTRC, CTSS, CTTN, CUL9, CUTA, CX3CL1, CYB561D1, CYP17A1, CYP4F22, CYSTM1, DAGLB, DBF4, DCBLD1, DCHS1, DCLRE1A, DCSTAMP, DDIAS, DDX20, DDX4, DDX42, DDX60, DENND2A, DENND2B, DGKI, DGKQ, DGKZ, DHX33, DHX37, DHX57, DIDO1, DIPK1C, DIS3L, DISP1, DLEC1, DLGAP5, DMRTA1, DMRTB1, DNAI2, DNASE1, DNTT, DNTTIP2, DOCK8, DPH7, DQX1, DSC2, DSC3, DSE, DSEL, DSG3, DUOX2, DVL2, DYDC2, DYSF, ECHDC1, ECT2, EDN1, EEF1D, EEF2K, EFCAB6, EFCAB7, EFNA1, EHBP1L1, EHD4, EHMT1, EIF3B, ELAC2, ELF4, ELL3, ELMOD3, ENGASE, ENPP4, ENTPD5, ENTR1, ENTREP1, EPAS1, EPB41L4A, EPB41L5, EPG5, EPGN, EPHA1, EPHB6, EPHX1, EPSTI1, ERAP1, ERBIN, ERCC4, ERCC6, EREG, ERMN, ERN2, ESYT3, EVC, EVPL, EXOC7, EXT2, EXTL3, F8, FABP2, FAM114A1, FAM135B, FAM13A, FAM170A, FAM171A1, FAM193A, FAM194C, FAM217B, FAM229B, FANCC, FANCD2, FANCM, FASTKD1, FAT2, FBN2, FBXO47, FER1L6, FGF19, FHIP1A, FICD, FILIP1, FIRRM, FKBP6, FLT1, FMN2, FNDC3A, FOXJ1, FRAS1, FRMPD1, FSCN3, FTO, FTSJ3, FYB1, GAD1, GADD45GIP1, GADL1, GAL3ST4, GALNT15, GALNT5, GANAB, GARIN5A, GAS2L2, GAS2L3, GBA2, GCA, GCC2, GDF9, GET1, GGA3, GHRH, GIPC3, GKN2, GLB1, GLRX, GLT8D1, GMEB1, GOLGA3, GOLGA4, GOLGB1, GOLIM4, GORASP2, GPD1, GPNMB, GPR142, GPRASP3, GPRC5C, GPRIN1, GRAMD2B, GRM4, GRSF1, GSG1L, GSTCD, GSTT4, GUCY2C, GZMK, H6PD, HABP4, HASPIN, HAUS8, HAVCR2, HCN3, HCRTR2, HCST, HEATR3, HECW1, HECW2, HEG1, HELZ, HEPHL1, HFM1, HGD, HHAT, HIPK4, HIVEP2, HIVEP3, HLA-DMA, HNMT, HNRNPDL, HOATZ, HORMAD2, HSD17B7, HSF5, HSPA12A, HSPG2, HTR3A, HTR6, HTR7, HTT, ICOS, IFIH1, IFNGR1, IFNK, IFNLR1, IFT81, IGF2R, IGFALS, IGFBP6, IGSF8, IL18R1, IL1A, IL1R1, IL22RA1, ILDR1, IMP4, IMPG2, INPP5D, INSYN2A, INTS1, INTU, IP6K3, IQCB1, IQCF1, IQCN, IRAK3, IRF1, IRX1, IST1, ITGA2, ITIH1, ITPKC, JADE1, JHY, JPH1, KANK1, KATNBL1, KATNIP, KCNA6, KCNE2, KCNH7, KCNH8, KCNQ3, KCNV2, KCTD14, KDM4C, KERA, KIAA0753, KIAA1328, KIAA1671, KIF15, KIF16B, KIF5C, KIFBP, KIRREL2, KLF11, KLHL33, KLK6, KMT2A, KMT2C, KMT2E, KNDC1, KRT14, KRT4, KRT80, KRT84, LAMA2, LAMA3, LAMC2, LAPTM4B, LAS1L, LCP2, LDHD, LDLRAD1, LDLRAP1, LEMD1, LEPR, LETM1, LETM2, LGR5, LIFR, LIG1, LIPH, LLGL1, LMBRD1, LMNTD1, LMO7, LNX1, LOX, LOXL4, LPIN1, LPIN2, LRCH1, LRFN4, LRP2BP, LRRC15, LRRC40, LRRC56, LRRC59, LRRK2, LSG1, LSR, LTN1, LYPD4, LYST, LYZL4, MAD2L1BP, MAJIN, MAK, MAMDC4, MANSC1, MAP3K20, MAP3K4, MAP6, MAP7D3, MAPK8IP3, MARCO, MASTL, MAT2B, MAVS, MB, MCF2L, MCM9, MDC1, MEFV, MEGF8, MEI1, METTL25, MFN2, MIA3, MICAL1, MISP, MKI67, MKS1, MLH1, MLPH, MMAA, MMP19, MMP2, MMRN1, MOGAT2, MOK, MON2, MPHOSPH9, MRE11, MRGPRF, MRI1, MROH2B, MRPL4, MRPS27, MRPS9, MS4A1, MSTO1, MTBP, MTFR2, MTHFD1, MTHFD1L, MVD, MXD1, MYBL1, MYF5, MYL1, MYO10, MYO15B, MYO1H, MYOM1, MYOM3, MYOZ3, MYT1L, NAALAD2, NAGPA, NAPA, NBAS, NCAM1, NCAPG, NCKAP5, NCOA2, NCOA6, NCR1, NDUFA13, NDUFAF5, NEIL2, NEIL3, NEK1, NEK4, NELL1, NEO1, NES, NEXMIF, NFKBIB, NFRKB, NFX1, NGLY1, NHSL1, NID2, NIF3L1, NINL, NKG7, NKPD1, NLE1, NLRC5, NLRP5, NLRX1, NOC4L, NOCT, NOD1, NOD2, NOL10, NOL8, NPC1, NPFFR2, NPHP4, NRAP, NRDE2, NRIP1, NRROS, NRXN3, NSUN4, NT5E, NTHL1, NTN4, NTPCR, NUBP1, NUDT2, NUMA1, NUP205, NUP37, NUTM1, NVL, NYAP1, OASL, OBSL1, OCIAD1, ODR4, OFD1, OGDHL, OGFOD1, OLFM4, OPLAH, ORC3, OSGIN1, OSMR, OTUD4, OTUD7B, OXCT1, P2RX6, PACRGL, PADI1, PAPLN, PAPOLG, PARP12, PARP9, PASK, PAXBP1, PAXX, PCCA, PCDH8, PCSK6, PCYOX1, PCYT2, PDCD6IP, PDE4A, PDE6A, PDE7A, PDZD2, PEAK1, PEG3, PFAS, PGAM2, PGCKA1, PGD, PHOSPHO1, PHRF1, PHYHD1, PIGA, PIK3AP1, PIK3R5, PIK3R6, PITPNM1, PIWIL4, PKDCC, PKHD1L1, PKLR, PLA2G2C, PLAGL1, PLB1, PLCB2, PLCD4, PLCE1, PLCH1, PLD2, PLEKHA5, PLEKHA6, PLEKHG4, PLK4, PLPP1, PLPPR2, PLXNA4, PLXNB2, PLXND1, PMEL, PMFBP1, PML, PNPLA1, POC1A, POLH, POLR3E, POMT1, POR, POU2AF3, PPARGC1B, PPEF1, PPIP5K1, PPL, PPM1F, PPP1R10, PPP1R13L, PPP1R37, PPP1R9A, PPRC1, PRAG1, PRF1, PRKAG3, PRKCA, PRMT2IP, PROX2, PRPF6, PRR14L, PRSS54, PSD3, PSMA6, PSMA8, PTBP3, PTGIS, PTPDC1, PTPN13, PTPN14, PTPN22, PTPRA, PTPRJ, PTPRZ1, PUS1, PWWP3B, PXYLP1, PYGM, PYGO2, QSER1, QSOX1, RAB3GAP1, RAB3GAP2, RABL6, RAD18, RADX, RAG1, RAI14, RANBP2, RARS1, RARS2, RB1CC1, RBM34, RBM6, RBMS2, RBSN, RDH12, REC8, RECQL5, REN, RESF1, RET, RFC1, RHBDD1, RIF1, RIN3, RIPK1, RIPOR3, RMI1, RNF144A, RNF146, RNF151, RNF152, RNF212B, RNFT2, ROCK1, RP1L1, RPAIN, RPAP1, RPAP3, RPGRIP1, RPP40, RPUSD1, RPUSD3, RRBP1, RREB1, RSAD2, RTF2, RTKN, RTN1, RUBCNL, RYR1, SACK1G, SACK1H, SALL2, SAMD7, SBF1, SBSN, SCG3, SCGB3A2, SCML2, SCN10A, SCN5A, SCNN1A, SCPEP1, SDE2, SDK1, SDR16C5, SDR42E1, SDSL, SEC14L3, SEC16A, SEC16B, SEC22C, SEC31A, SEC63, SECISBP2, SELE, SELENOO, SEMA4A, SEMA4B, SEMA4D, SERINC5, SERPINI2, SETD2, SETX, SFSWAP, SH3TC1, SHANK2, SHARPIN, SHISA6, SHOC1, SHROOM3, SI, SIGLEC15, SIPA1L1, SIX6, SKAP2, SLC13A1, SLC13A2, SLC15A1, SLC15A2, SLC16A11, SLC16A9, SLC1A5, SLC22A14, SLC22A3, SLC22A8, SLC24A5, SLC25A42, SLC27A2, SLC2A12, SLC2A4, SLC34A2, SLC36A2, SLC37A3, SLC38A8, SLC39A12, SLC39A8, SLC41A1, SLC4A11, SLC4A7, SLC51B, SLC5A11, SLC5A2, SLC5A5, SLC5A7, SLC5A8, SLC6A3, SLC7A11, SLC7A14, SLC7A2, SLC9A9, SLIT2, SMC1B, SMC6, SMCR8, SMG7, SMOC2, SMPD1, SMYD1, SMYD2, SOAT2, SORL1, SPACA1, SPAG17, SPATA16, SPATA2L, SPATA6L, SPG11, SPHKAP, SPINK1, SPMIP6, SPNS3, SPOCK1, SPRTN, SPRY1, SPTA1, SPTB, SQSTM1, SRBD1, ST14, ST6GALNAC2, STAG3, STAP2, STARD6, STIL, STK36, STRA8, STRN3, STX18, STXBP2, SUN2, SUSD3, SUSD4, SVEP1, SYCE1, SYCP2, SYMPK, SYNJ2, SYNPO2, TACC3, TAF1C, TAP1, TARBP2, TBC1D31, TBCE, TBL2, TBX10, TC2N, TCF25, TCF3, TCP1, TCTN1, TDP2, TDRD1, TDRD12, TDRD6, TECPR2, TELO2, TENM3, TENT5C, TERF1, TESMIN, TET2, TEX11, TEX14, TEX30, TEX52, TFAM, TG, TGFBR3, TGFBRAP1, TGM2, TGM3, THAP4, THBS4, THSD1, TIMELESS, TJP2, TLR1, TLR3, TLR4, TMBIM1, TMC4, TMC5, TMEM132E, TMEM236, TMEM41B, TMEM72, TMPRSS13, TMPRSS15, TNFAIP2, TNFRSF1B, TNFSF8, TNRC18, TOGARAM1, TOM1, TOM1L1, TONSL, TOP2A, TRANK1, TRAP1, TRAPPC11, TRDN, TREM2, TRIM25, TRIM35, TRIM42, TRIM58, TRIM65, TRMT9B, TRPM6, TRPM7, TRPM8, TSC22D4, TSLIG2, TSLIG3C, TSPAN1, TSPAN33, TSPAN4, TSPO2, TTBK2, TTC24, TTC3, TTC33, TTF1, TTF2, TUBB1, TUBGCP6, TULP2, TULP4, TXNRD2, TYK2, TYW3, UACA, UBASH3B, UBE3C, UBE3D, UBXN10, UFSP2, UGGT1, ULK2, UMODL1, UNC13C, UNK, URGCP, USF3, USP16, USP19, USP25, USP28, USP49, UTP15, VAV2, VCAN, VPS13A, VPS37C, VRK1, VRK2, VRK3, VSIG8, VSIR, VTI1A, VTN, VWF, WDR18, WDR19, WDR25, WDR35, WDR46, WDR54, WDR70, WDR76, WDR90, WDR93, WEE2, WFIKKN1, WNK2, WNK3, WNK4, WRN, WWP2, XPC, YEATS2, YIF1A, ZBED4, ZBTB18, ZBTB24, ZC2HC1A, ZCCHC2, ZCCHC4, ZDHHC16, ZDHHC23, ZDHHC4, ZEB1, ZFAT, ZFC3H1, ZFP64, ZFPM1, ZFYVE26, ZGLP1, ZMYM3, ZNF236, ZNF397, ZNF407, ZNF408, ZNF438, ZNF445, ZNF451, ZNF454, ZNF462, ZNF473, ZNF483, ZNF541, ZNF598, ZNF622, ZNF629, ZNF638, ZNF667, ZNF697, ZNF750, ZNF786, ZNF791, ZNF830, ZNF831, ZSWIM3, ZWINT
Column: mmc6.xlsx-Table_S5-Unnamed_41

Paper: PMC8980745 (part 19 of 35)
